Paper: PMC5575660
Source: Rummagene, which extracts columns of genes from supplementary tables. Genes are given as human symbols even where the study used another organism, and not in the table's order.

Column: genes-08-00196.nxml--Subfamily
Caption: domain (MBD) family have been widely studied, and their characterization reveals their various functions (**Table 6**)  Methyl binding proteins and their propertiesMeCP2NCOR, c-SKIHDAC2, Sin3BMethyltransferase (H3K9)BRM (SWI/SNF complex)HP1CoREST complexHMGB1DNMT1ATRXYB-1CREB1MBD1MPGHDAC3, PML-RARαCAF-1 p150, SETDB1, MCAF1, MCAF2MBD2GCNFpCAF, HATs, TACC3TAXSIN3AMEP50, PRMT5, DOC-1, RbAp46/48, HDAC1/2, P66α/β, MTA1-3, Mi-2 (NuRD complex)MBD3Dnmt1MBD4MLH1FADDHDAC1, SIN3AKaisoP120TCF3
Genes (35): TRIM24 CREBBP BRD7 SP110 BRD2 BRD4 BRDT BAZ1B BRD1 ATAD2B KAT2A EP300 CECR2 ST6GALNAC4 ZMYND8 ATAD2 SP140L SP140 TRIM33 ASH1L BRPF3 SMARCA2 BRPF1 SP100 TAF1 BRD8 KMT2A PBRM1 BAZ2A BRD3 COX8A TRIM66 ZMYND11 BRWD3 BRWD1

Column: genes-08-00196.nxml--Proteins
Genes (8): KAT2B PHIP BAZ1A TRIM28 TAF1L BRD9 SMARCA4 BAZ2B

Column: genes-08-00196.nxml--Family
Genes (8): HDAC9 ST6GALNAC4 HDAC3 HDAC10 HDAC5 HDAC8 HDAC2 HDAC7

Column: genes-08-00196.nxml--Family_Name
Genes (10): PRMT1 KMT5A SETD7 SETDB1 EZH2 PRMT5 SMYD3 CARM1 DOT1L KMT2A

Column: genes-08-00196.nxml--Protein_Name
Genes (16): MBD2 YBX1 MBD4 CREB1 ATRX SIN3A MBD1 HMGB1 TCF3 FADD CNTN2 MBD3 MPG MLH1 DNMT1 NR6A1
